Paper: PMC10104878 (part 75 of 99)
Source: Rummagene, which extracts columns of genes from supplementary tables. Genes are given as human symbols even where the study used another organism, and not in the table's order.

Column: 41419_2023_5788_MOESM3_ESM.txt--Unnamed_552
Caption: on five independent GBM expression datasets for all the human TFs [33] (Supplementary Table **S2**)  Supplementary Table S2
Genes (173): AKAP5 SPINK4 RTL10 TPSG1 CHD7 MYOM3 CEP250 SMCR8 SYT15 EML2 SDR39U1 CIMIP4 ZNF606 UGGT1 HIGD1B TCIM TAOK2 APEX1 TMEM174 C2CD5 FZD4 DLG4 SLC28A3 FBXO24 PPP4C KCNE4 TACR2 NECTIN1 KALRN IGFL2 GPR157 LECT2 SPATA16 SCN11A EXOSC2 FXR2 MOGAT2 SHISAL2A UPK3A DNAJC4 KCNK4 BUB3 VPS26C ELSPBP1 CWC22 MTHFR WDR77 LBX1 PAPOLB DR1 ZNF704 DCLRE1A CTNNAL1 TNNC2 TNFRSF10D FAM167A MOGS PHLDA3 NGRN TSPAN1 SLC6A12 NEUROG2 RARB OR11A1 SPRR3 NAPB NFATC4 GNAT1 GP5 ERC1 KHDRBS2 SEC61G ADAM20 XDH SMAD9 FCGR2C ZNF85 TGM4 RAB34 PGK2 SLC52A2 LRRC20 EMX1 DCAF8 PEX16 CBARP PADI4 GLP2R TMEM33 STAB2 KCNJ11 CD3E TEX38 EIF3J TRPM2 TNFRSF9 PDC AMHR2 TNFSF11 SEC24A OPN1SW OR2B2 SRF NOX5 OLA1 C1orf116 IL36R ACTL7A G6PC3 YWHAH OR2H2 RAB40A FARP2 NAB1 L3MBTL2 SEMA6C MPL SNCG B3GNT7 CRTAM WHR1 CEMIP2 KCNJ5 STK38 C1QL1 EPS8L1 TMPRSS11D OR10J1 HS3ST5 PPP1R15B TNNI2 LYPD4 RNF14 ARMC5 MBD3L1 ZNF771 PFDN4 NTSR1 TRPM6 NOS1 RSPH6A MUC3A WNT11 PER2 GSK3A ZSWIM8 MTMR12 HOXD3 PPIC TNS4 RAB3IL1 AVL9 BLZF1 LRRN2 GALNT10 BCL3 TLE1 SFTPB PCARE NMT2 VAT1 GPR3 CTDSP1 KREMEN2 KCNA1 ALDH1A2 RBMS1 MTMR8 AVPR2 RAC2 PGLYRP4 RPL7 SRSF3

Column: 41419_2023_5788_MOESM3_ESM.txt--Unnamed_553
Caption: on five independent GBM expression datasets for all the human TFs [33] (Supplementary Table **S2**)  Supplementary Table S2
Genes (172): ZNF614 VBP1 GALP TRPV6 MYBPC3 EIF3E DLG4 PLAAT2 MUC2 PAPPA2 ADAMTS7 MMP24 KLF6 TTC22 FOXJ3 NECAB2 YEATS2 PECAM1 GOLT1B E2F4 RARG SNAP91 TASOR MAGEF1 CABP5 GSPT1 SACK1A MPPED1 SLC29A3 GLRA1 ARID3B SARDH PLVAP TNFSF11 EFCC1 MROH2A GPR31 KCNJ9 KRT83 KRT6A GHRHR PDE9A CCDC170 CD36 WDR44 MX2 FASTKD2 SLC7A2 BRD2 ARHGEF3 ACAT1 BCAS4 ATP4B ENTPD6 THRSP KRTAP17-1 SNAI1 SYNJ1 LRTM1 CCDC25 CD3E GPR132 HMG20B DOC2B KLK11 FUT9 NEUROD6 SIGLEC7 SLAMF8 TIMM17B SHBG RAET1E ZNF19 ZNF764 TNFRSF1A IP6K1 TRAPPC3 GAPDH USP27X GTSF1L LIG3 PRM3 PLA2G3 ALKBH1 MRC2 TMEM121 CDC42BPB ERVFRD-1 ASPN ZNF771 TUT1 XIAP AHSG BCHE PLA2G1B ANKRD2 KCNC4 ZNF442 CACNG6 GJB3 AQP3 CCDC57 ITSN2 SHANK1 MTSS2 FSCN2 FRMPD1 ACTN3 APOBEC2 NDUFAF5 NCBP3 MGAT2 ADAM22 ATP6AP2 ZNF32 MTNR1B MYADML2 KIF25 CARD19 QRFPR RPS6 FAM194C YLPM1 AFF4 SLC22A14 DCST2 PPM1E SPTB ZFR2 LEP ZNF184 KIF4A LAMA3 VDR ATF6B KCNA7 OR2A4 GFRA2 OGFOD2 S1PR1 SLC25A44 NCKIPSD TNFSF14 MAP2K5 TRAP1 SLC22A17 AGXT GRIP2 SIRPA SEBOX ADCY1 RPRD1B N4BP2L2 HEBP2 IL15RA RAB2A ZNF787 MYO1G TRPC7 PEX16 RBPJL OR8B8 RUNX2 ZGPAT FGFBP2 CIROZ NIPAL2 TTC39A TMPRSS2 ARHGAP28 GSTT4 PRTFDC1

Column: 41419_2023_5788_MOESM3_ESM.txt--Unnamed_554
Caption: on five independent GBM expression datasets for all the human TFs [33] (Supplementary Table **S2**)  Supplementary Table S2
Genes (173): BANF2 TMEM214 FXYD7 GNB5 GTF2H4 RPS13 GRK5 MAT1A VPS11 LILRB2 PRR11 ALOXE3 IRAG2 BICRAL CAV3 MUC2 AKAP6 EPN1 GFRA4 FES KCNAB2 MXRA5 PSG6 CBX5 MAGEL2 TMPRSS5 CUEDC2 FRMD4B TMA16 FUS PDE6A SRGAP3 FLT3 ZMYM1 MYL3 GUCY2F HNF4A ODF4 VPS53 ZNF276 OPN4 SLC25A47 BTBD3 FOXN2 STXBP1 YLPM1 SUN1 COX10 CAMK2A RAB34 IHO1 ACSM3 MYOD1 ACOXL PLCB3 PLG CLDN14 STARD3NL MMP16 RAB11FIP3 GKAP1 ZNF213 SLC26A6 TRIM17 SCML2 AMACR BEST2 DCST1 GUCA2B SLC2A4 AKR1C4 TUT1 NLK MR1 UCP3 ZNF107 SACK1C HECW1 GPR32 ZNF3 ADAM30 HBS1L TINAGL1 DENND1C RECQL CASP1 PRKD3 GJA8 GPR78 NCR3 SLC8A2 ANKUB1 SIVA1 TKT MEX3D RHBDD3 SERPIND1 GABBR2 MMP15 BDH2 BRSK1 SNORC CEP112 B4GALNT3 CFAP74 PAXBP1 POT1 PRPF38A REEP5 KCNE1 PAX1 SQSTM1 PROSER3 FGF6 ERC1 TTPA SERPINB3 POU2F3 APC2 LGALS4 TAPT1 TSPAN1 USP7 BBS9 DNAJB13 DRD3 CNNM1 AKAP8L NAE1 DNAH3 EGR4 RPL23 ATP9B ZDHHC11 POMK TCAP IDO1 NCOR2 CNN3 CXCR3 OBI1 PRTN3 LARGE1 KRTAP10-11 RAC2 CD6 NRG1 OR1A2 ZNF408 CCKBR SOAT2 GCNT3 MAPK4 OMP SYMPK CC2D1A HNRNPM IFT122 TRPM3 NR2E3 DLL4 POU2AF2 ABCG4 KYNU ZNF768 PDSS2 IZUMO4 FBXO40 TMCO1 RAB11FIP5 AMBN OSTM1 TNFSF8

Column: 41419_2023_5788_MOESM3_ESM.txt--Unnamed_555
Caption: on five independent GBM expression datasets for all the human TFs [33] (Supplementary Table **S2**)  Supplementary Table S2
Genes (172): HTR4 GML RFC4 SLC4A1 KIZ CBFA2T3 MARF1 ASB16 TJP3 RS1 N4BP2L1 IQCC PICK1 H2BC15 CAPN3 GYPA TOMM70 TBKBP1 NTSR1 MTMR3 SLC12A7 RPS20 CABP2 FGF6 SNAPC2 PLA2G2F HLA-DRB4 PLIN2 UPK1B GGT1 FOXD1 MYL1 POLI NDST4 CXCR3 CPED1 CAPNS2 SLC22A23 GKN1 SRRT NECAP1 TNIP3 TBC1D8B ZNF430 SYDE1 SUPT7L PPEF1 KLHL7 FAM174B BAIAP2L2 LENEP KRTAP4-1 SCN4A ARMC7 KIR2DS3 GRIN1 UBASH3A ENTPD3 NPPB TTR KY APLP2 ITPK1 G3BP1 PRKCG CASP10 THAP9 TNFSF4 KCNA10 B3GNT4 SMG8 HMGN4 EXOC7 TNFRSF13B PAX1 COPZ2 KRT8 RXRB MAST4 YBX1 RET SMG7 FBXO3 KNDC1 DUSP9 KDM7A MGAT4C TSPAN32 PRKD2 SRD5A1 STK40 PELI1 LSS PRG2 TNK1 TMEM167B ZNF230 PISD FOXO3 DHX35 SLC25A22 CFAP74 VIPR2 MAP3K10 OR12D2 CHST5 OPLAH MCF2L KIF17 DIRAS2 NAMPT CCT8L2 MUC5AC LIM2 MORN1 SUMF1 FBXL20 OR2B6 PLIN4 ZNF451 CAPN9 HDAC11 CDC42 SUGCT BSND GUCY2D TNNI2 ZNF79 SLC37A4 INSL3 BMP6 SMAD3 SPSB4 PLAAT2 CLDN19 CORO7 MTUS1 DERL2 KLK4 CSNK1E TBC1D1 C5AR2 IQCF5 FERMT3 LDB3 CRADD CAMK4 PLAUR H1-7 SCP2D1 SLC52A3 ROR2 SLC44A4 MOS PSIP1 PRPSAP1 EIF2AK1 HUS1B AKAP5 SPATA3 PROK1 FDX1 PPIG PAX3 GPR32 MUC3B PRP4K MRNIP FCN2 FZD9 PAFAH1B3 TSSK2

Column: 41419_2023_5788_MOESM3_ESM.txt--Unnamed_556
Caption: on five independent GBM expression datasets for all the human TFs [33] (Supplementary Table **S2**)  Supplementary Table S2
Genes (173): MAP3K9 CYP4F2 KIF1A ZNF30 TSKS RAB22A TEX28 ACO2 SLCO1A2 TMSB10 KCNH6 PAN2 DCSTAMP ZCCHC14 L1CAM H1-7 EPN3 TTBK1 TAF11 MMP26 MYL7 KIF2B GDA TP53TG5 TGM6 SLC12A4 PDPR SH3PXD2A VWA5B2 PCDHGA3 H1-5 FAM174B SCN8A ADGRG3 TLX2 PADI3 HHAT PATJ H2BC12 DNMT3L ARHGEF15 CDON BTRC SMYD1 TANC1 POF1B OR11A1 FGF14 PNPLA7 KCNA1 APLP2 EHMT1 PATZ1 TMEM169 ANXA9 NAMPT TBPL1 HOXB5 CLSTN3 SH3BP1 RMI1 TNFSF8 SPATA31E1 PRTFDC1 CYP2D6 CPA1 HJURP CYP2U1 RAPGEFL1 SNRPA1 SLC9A2 UBE2J1 B3GNT7 STAT2 CCDC8 TSN SCN2B XRCC5 GGT5 KIRREL1 CYP1A1 PCSK9 KIR2DS3 TNP1 RIOK2 MUSK NPTX1 CDS1 WNT10B XPO1 TUB MORN1 UBAP1 TYR SLC66A1 PTPN22 FXYD5 PAX2 TRIP6 PLPBP CNPY2 SLC45A2 ZNF672 CADM3 IL36R PLG KCTD15 EFCAB5 CDC37L1 TOP3B EBPL KLK12 EPS8L1 ZNF248 H2AZ2 ZNF93 MROH9 GPRIN2 DLAT MUC5B PPP3CA RGR TAL1 CYP1A2 IL36A PBX2 SCNN1A SAR1A ATP6V1C2 LAIR2 HPN LBP TRAPPC11 TRA NECTIN1 FXYD4 ENG TRIP4 SMCO4 FABP1 MAPK8 C5orf46 AP4S1 PCDHAC1 TRIM40 ISM1 CASP4 PLXNA2 RAX LEFTY1 P4HTM PAX4 BCAP29 GJA3 GLUL TNMD AQP6 ZNF101 RPS24 GTSF1L LZTFL1 TMED9 PSG7 HHIP NEBL CARD14 GRIP1 UCN3 MLPH SLC25A47 KRTAP5-8 CYP2C18 SAMD11

Column: 41419_2023_5788_MOESM3_ESM.txt--Unnamed_557
Caption: on five independent GBM expression datasets for all the human TFs [33] (Supplementary Table **S2**)  Supplementary Table S2
Genes (170): AMPD3 ELF3 EEF1AKMT2 BEST1 CRACDL MAGIX RNASE7 PLEKHH3 ATP2B2 PLXNA1 RBM34 CRYZL1 RRP1 RPA1 UCP3 CCDC172 FAM171A2 MTMR10 CASP6 FAM163A CDCA7 KLF1 DUSP22 KCTD2 ZNF830 CCNP RPP25 MAP3K10 TEX11 ARK2N SNCA TULP2 MAP3K13 GLB1 MYT1 EVI5L LPIN3 TP73 DNER EXOC3L2 BCL2L2 ADCY1 VPREB3 COL11A2 IVD BPNT2 SLC34A3 P2RX1 TAS2R4 SPG21 CA5A MFSD6 LMTK1 CYLC1 ZNF428 RRP12 NKPD1 KCNJ1 ZC3H15 CHFR SSTR3 CD81 SCNN1A GP6 CRACR2A A4GALT BCAR1 FGF12 APOA2 GPX5 SFI1 MRS2 SMCO1 AVP MBNL2 DCST1 TRIM50 MC2R GAST PIP5K1A RHO KCTD10 PCF11 GDF9 RNF220 SEMA3G FEZ1 ACVR2B ATRX PLIN1 PAK5 SUPT6H SRP72 DDRGK1 GLP1R SAFB2 TNK1 RPE TMPRSS2 KCNG4 PPP2R5B INPP5J POU3F4 THYN1 BOK RNF103 CRP THAP11 CDHR5 GRIK3 DLX4 CACNA1S RBMS1 OR2B6 PLTP OR51I1 PRDM11 IL36R KCNE2 FHOD3 NCAPG EVI5 IKZF4 HOXC12 PPP1R3F MAPK12 IGF1R C19orf33 PAX7 AMBP ZAP70 DCLRE1A SYT12 PSG7 PAXBP1 CRHR1 TNFRSF25 QKI TNFAIP8 MTMR14 PAX4 POMP OSMR RNF17 NXPH4 BCAM LILRA5 EIF3H DLG1 GUCY2F FBXO40 PPP1R2C MOGAT3 EIF3B NUP210 SLC6A13 NFATC2 TEX13A SFTPC PRSS50 MFSD1 CBARP AP4E1 HMGN3 SLC4A7 CCL11 CPA3 ZNF598 PBX2 CYP2A6

Column: 41419_2023_5788_MOESM3_ESM.txt--Unnamed_558
Caption: on five independent GBM expression datasets for all the human TFs [33] (Supplementary Table **S2**)  Supplementary Table S2
Genes (171): OAT GATAD1 PAX9 SSTR4 FOXRED2 RGS12 SHISAL2A PANX2 TRIM58 CRYBG2 ABCC9 SYNCRIP WNT10B PTCH2 CSMD1 PRMT8 GNAT1 COL7A1 RPS3A ULK4 TRA B3GNT4 POLR3B PRKACB BTN2A1 ZNF609 ARL14 KCNN1 PDLIM4 SLC7A8 SLC6A2 CXCL17 ST3GAL4 FASN HTR1A APOC3 TPSD1 C11orf16 KCNJ13 PHF2 AGR2 BUB3 ZNF248 RTL6 PAX7 PDAP1 ADAMTSL4 UBE2O PSMA3 NR6A1 EPM2AIP1 TP63 EIF3J MCF2L CYP2B6 KLK10 POFUT2 SOX5 TPPP2 CCDC91 BPIFB4 YTHDF2 TSNARE1 PGLYRP1 UCP1 DUSP23 SH2D4A CDC5L NTF3 TRPV4 TMCC2 ORM1 CHRM2 TSSK1B LYPD5 TTC31 SOFU1 C14orf132 COL6A2 TSR3 SSTR1 FUT3 CENPO SIM2 EMILIN2 PMEL PATE2 MCUB TTC22 KNTC1 OR7A10 GRIK3 VWA5B2 SH3GL3 JADE2 ADGRL2 NT5C1B CLCNKB RPL35A DGCR2 GABBR2 SCTR FAP KLK12 CELA3A SRC ECSIT IBA57 RHBDL2 PVR GNG8 NCOR2 REL C10orf67 CABP5 NETO1 GPR107 TAOK2 RTEL1 KRTAP4-2 NFATC4 TKTL1 PAPPA2 TAAR5 TLE6 FAM110D MUSK MPL LRTOMT GLI1 DNAJB13 TRIM55 MICAL2 CPA1 PTGER1 RAB33A SCN3A KCNC1 GLRA2 EQTN MYL3 CHGA WDR20 INSR UIMC1 WNT6 OR7E24 OLFML3 BLVRA TEX11 C11orf68 TSSK3 USF2 NRP2 P2RY6 LEF1 SLC15A3 TNP2 XPNPEP1 CD209 NF1 DDR2 YIPF6 RHEX MMRN2 B4GALT7 TNFSF10 GFRA4 LILRA2 POLR3C ASB12

Column: 41419_2023_5788_MOESM3_ESM.txt--Unnamed_559
Caption: on five independent GBM expression datasets for all the human TFs [33] (Supplementary Table **S2**)  Supplementary Table S2
Genes (165): TTYH3 TXNRD2 KIF25 ELK3 RHOT2 TTC38 GNL1 MAPK8IP2 BUB3 HLA-DRB4 XYLT1 MRPS14 TACR1 RING1 CEP250 WNT2 AGFG2 LTB4R2 PPP1R2C BID WDR59 CIMIP4 YWHAE UBE2L3 NAPSA OR7A5 HS6ST1 DEPP1 L3MBTL1 SNCB TGFB2 GATA5 RHOG FAT1 CDC42EP4 RBM6 SPAG9 STAG3 WSCD2 LMF1 GJA8 ADGRL1 MYL2 ULK4 BRMS1L ATF5 NF1 SHISAL2A ABCB11 HUNK ITGA2B RNF17 GLG1 KIDINS220 CDK15 ANKRD31 LY6K ESRRB GPRC5B BIN3 IFNB1 USP29 CBLB NXF1 STOML1 PKNOX2 PPAT MRTFA TMEM161B CASP8 MLLT1 CHMP2A OMP TP63 WWP2 F7 SPRTN RHBDL1 USP14 SYNCRIP RALGPS1 PAX3 DDX46 CALCA AGK TBX18 MAPRE3 TPO USP5 NRXN1 SLC7A10 TRIM61 IL22 GART CCDC134 HGF WNT2B CDC14A CASR DDX47 GNPTAB SEMA4F GRIP2 IKZF1 GPR31 PCBP3 PTGES SEMA4A PGK2 DDX4 GPAM GNL3 GPR27 CTLA4 MYO5C SPCS3 FGR SLC37A4 UACA ZNF771 CHRM5 GPR25 RAB3D HADHA CLRN1 SSTR2 SUSD4 PCDHA2 PRG2 RTP3 ARPC2 MYO7A NOBOX SENP7 REM1 ETV2 TRIM67 DAP3 NKD1 FCER1A KCNC3 KCNQ3 TRIM10 RRM1 ATP8A2 TRADD PRSS3 SLC35F6 ZMYM2 PTOV1 RGMA ANKRD12 GRIP1 MTHFR DGKA NEK1 DTWD1 GJB4 CFTR SLC7A13 CENPU KCNG4 PSD4 NOVA1 KLK11

Column: 41419_2023_5788_MOESM3_ESM.txt--Unnamed_560
Caption: on five independent GBM expression datasets for all the human TFs [33] (Supplementary Table **S2**)  Supplementary Table S2
Genes (171): MYL4 FAN1 MOGAT2 ZCCHC10 FRMD1 KY PLA2G2D SNCA PGAP1 HTR4 NCKIPSD DNAJB13 HGH1 PLXNB1 SYNCRIP ACRV1 VIPAS39 TANK DCT SMYD1 ZNF408 KCTD9 CTSZ TERT CMTM6 EIF3J SLC15A3 CD1B SPDEF GGA2 HAPLN3 STXBP1 ITGAM CELA3B AGFG1 GALNT11 POM121L2 LOXL4 PTCH2 ASB4 UMOD CSRP3 LRRC8C DNAJC12 SFTPC PSMB10 FGA UNKL TMPRSS3 ARFGEF2 ZCCHC9 INHBC ZC3H13 OVOL2 SLC31A1 SCAMP5 PLA2G3 DNHD1 SFT2D3 HTR6 TRAFD1 GPR162 TRIM31 KLK12 WDR59 LCE1B SEC14L5 HADHA C14orf180 IFNB1 SAXO1 KLK6 GUCA1C GJB4 FGF17 VPS52 AP4S1 ZBTB7A FAU SLC4A1 MTMR8 INPP5K TXNL1 AKAP1 PRKDC MTHFR KLF6 CXCR4 P2RX5 SERPINA6 TP53 TEX38 CDC73 GARIN5B GABRP SPRN ANO1 ALKBH4 NOL4 ABCC8 BTBD3 DNAH2 MCUB KIR2DS1 CHD9 SEC14L3 HOXD13 INTS4 PRICKLE3 AGRN GLOD5 DENND1B SLC26A1 BNIPL GRK6 CDX4 KCNA1 GALNT14 IL36RN ADAM11 SLC19A1 NETO2 PGBD1 GRM1 FBXO42 TAF5 ENO1 SCN5A SP110 CHRD NEUROG1 RAB3D PCDHB1 RNASET2 NRXN2 TP53I11 CFLAR FANCA TPSD1 GPR35 MSR1 USP5 TERF2 MTNR1A TELO2 BIRC6 WAS VENTX NMT1 MICAL3 WNT5B BDKRB1 CFAP410 SUGCT B4GALNT3 LGALS13 TBC1D9B OR2F2 POMT1 CLEC4D THEM6 RYK OXR1 FNDC8 ZNF540 LMOD3 PCDHA6 UPB1 SERPINA4 MARF1 SLC9A2

Column: 41419_2023_5788_MOESM3_ESM.txt--Unnamed_561
Caption: on five independent GBM expression datasets for all the human TFs [33] (Supplementary Table **S2**)  Supplementary Table S2
Genes (160): PTN URM1 UPK1A TREML2 ABCG5 RNF135 CXCR2 VDR HIVEP2 H2BC14 STMN3 INSL3 SNPH ABCC6 PPIL6 LRRC36 MESP2 PCDHB1 SDF2 CFLAR ST3GAL3 TMPRSS2 C20orf204 PPP1R3E RNF207 ADGRG6 KRT37 ATF6B SPART RNF148 SIX2 UBE2G2 SPMAP2 SFRP4 TPSG1 CLEC1B PEX19 CCDC197 CNOT6 GFI1 RAPGEF2 CYP8B1 APOBEC1 DNAAF1 TMEM248 KLK4 GRM4 MICAL3 PDPN GIPR IRGQ RPS6KB1 CHRD DBP DGKE PPP1R7 GPM6A PACS2 WWOX DZIP3 FIBCD1 ZDHHC18 SLC38A12 VPREB3 SMOX RPL22 CACNA1F MAGEC3 PDPK1 PRDM1 TLR5 ABHD6 DARS1 ABCC8 SMARCC2 CASK TNXB VWA7 ZSWIM5 LTB4R2 GOLT1B SLC5A2 FAM114A2 P2RX6 TRIM36 MYLK3 NLGN3 NLGN2 MEX3A PODXL2 SHBG MT1G ATP1B3 AHSP DSC1 COL7A1 SKAP1 GCN1 PECAM1 CHCHD3 OR10C1 CRISP2 AKAP7 SLC25A28 PKN2 RECQL5 SCGN C1orf210 MTMR1 TUT1 GRIN1 GREB1L NEUROD6 SMOC1 SSTR1 HDAC11 HTR3A SLC25A47 MYL11 MMP26 FZD8 PDE4A ARID1A TRIM29 KLK13 UPK1B ROPN1 SLC9A3 SNAPC2 TACR3 C1R TXNDC2 CPN1 RAB40C SCN3A TLX2 RAB2B SERPINB10 FBXO5 ECE2 KCNA10 PPME1 NACA BCORL1 MAS1 KCNC2 TYW1 TRIM62 NSMCE4A FHIP2B MOV10L1 NEUROG2 FUT3 CSF2RA CD53 SLC75A1 MVK TUBA8 ZDHHC11 WT1

Column: 41419_2023_5788_MOESM3_ESM.txt--Unnamed_562
Caption: on five independent GBM expression datasets for all the human TFs [33] (Supplementary Table **S2**)  Supplementary Table S2
Genes (164): GARIN4 NUTM1 CD5L TCF15 TSKS PCDHGB6 RAI1 LGALS4 PDE10A IL4I1 TMEM160 SMPD2 XPNPEP2 DEFB132 SPATA31H1 WSCD2 CST2 PVR NTF3 TNK1 UBE2I IGFBP3 HABP4 TSPAN4 GH2 RINT1 LDLR VGLL1 GGTLC1 TMEM47 MAGEC3 RYBP MORN1 VAMP1 TRIM25 SNX4 HERC6 RSPO4 FXR1 APOBEC3C ADH5 DSC2 NPR1 ZNF771 PLCXD1 SACK1E GRM8 R3HCC1 GPRC5C GUCY2C RBSN WNT16 RNF148 KLF14 ANKS1A CR1 FUT7 QTRT1 ZNF329 SMR3B AKAP7 USP13 LPAR3 EFCAB5 LUZP4 SH3GL3 MAB21L2 NCSTN MKNK2 SHOC1 RPL17 KHDC1 IQCF3 NIN F11R CCDC87 ALDOB CPNE7 LIMK2 SIX5 KLK2 MYL1 LPIN3 HTR3A KDM2A GATA1 SYCN FUT1 SYNGR1 ACVR1B FUS SERPINB13 DLG3 GAL3ST1 FGF18 TEX30 FBXW4 CA7 TRPC1 VENTX PIP4K2A KRT9 CTSG ETNK1 ZNF512B UACA KIAA1549 MED17 PRPF38A C8B BSND BRF1 MTCL2 RFC3 TMX1 DNM2 KRT33A ELN SLC5A4 CLIC1 ATP2A3 ADAM8 PTAFR GPX5 PDE4A MRPL3 ADCY1 TPSG1 KRT34 CLTB TRAF3IP3 PSD SUCLG1 CCL28 SNX22 GPR25 FNDC1 CACFD1 CRELD2 SCN4A PIERCE2 SLC2A11 ESRP2 MYO7B HR PSPN KCNAB1 FGFBP1 KIR2DL3 TNFSF13 BTF3L4 EPHB3 NSUN3 CASKIN2 TCEAL9 ARMC1 HOXB1 OGG1 OVOL2 QNG1 SPPL2C MYO1A RTN4R ZNF711

Column: 41419_2023_5788_MOESM3_ESM.txt--Unnamed_563
Caption: on five independent GBM expression datasets for all the human TFs [33] (Supplementary Table **S2**)  Supplementary Table S2
Genes (161): GRP ATOH1 WIPF2 ZNF692 MON2 TNFRSF10B AGPAT1 MATK SOCS7 AP1S1 KLK5 KIR2DL3 CCDC71 SLC6A17 DNAJC17 MAPK10 MAGI1 ZNF556 CACNA1H RRAGC PPIP5K1 SSMEM1 KIR2DS4 FXYD3 FUT5 TMPRSS15 FAM9B DDO BBS7 TREX2 KIR3DL3 OR1D2 BAZ1A C1orf159 PSG2 C10orf67 GALR3 KCTD15 PATZ1 PIP5K1A MAGEH1 ACTL7A PICK1 NME8 CXCR5 KCND3 TNFAIP1 CDK5R1 BRS3 SERPIND1 TEKT2 CARD6 PTP4A2 SLC6A7 BLOC1S5 WFDC2 ADIG RNF150 CARMIL2 EFNA2 H2AZ2 COL1A1 HLA-C AGA LLGL2 PPIA PCDHGA3 EIF3H MAGEE1 MUC5AC GIPR ABCF1 PGLS CSNK1A1 MIXL1 SNAP29 CCNE2 RCVRN FAM131B PDGFB GFI1B SPMIP2 RHOD PEX5 NSUN6 PDE11A NSG2 LGALS13 UGT2B15 INO80B ZNF444 UCP1 BRF1 CRYGC SLC6A4 SLC22A14 PASD1 CFTR CUX2 TAS1R2 SLC8A2 KRT17 ZBP1 GLRX3 KLK15 PTEN KIAA0513 TRIM31 CYB5R4 HRG SLC5A5 RPL23 GTF3C3 SLC14A1 TMEM51 XRCC3 KLHL26 AWAT1 LARGE1 STEEP1 RNF186 TUT4 HECW1 KCNC2 PPP2R5C TGM6 ERAP1 CLEC1B INAVA SIRT3 CASP10 TTC22 LSS OR10C1 IL4 XCL1 CYP2W1 RNF135 NUP37 ZNF221 TAC1 ARHGAP35 FKBP9 PITX3 RIPPLY1 LSG1 COPS5 ADAM18 ABCB9 SCNN1A EHD1 NSL1 TBKBP1 LXN CYLC1 CCNB3 CBLN1 GNPTAB MYO7B MMP26 S100A5

Column: 41419_2023_5788_MOESM3_ESM.txt--Unnamed_564
Caption: on five independent GBM expression datasets for all the human TFs [33] (Supplementary Table **S2**)  Supplementary Table S2
Genes (170): GPATCH1 SPINK6 PDE4C HUS1 PKLR USP12 PMPCB SLC12A1 CAMK2G RNF139 C8B B3GNT8 TMPRSS4 KCNJ9 TRPA1 PDE6D CDK5R1 UTP14C IMPG2 UMOD PSG11 ORAI2 CCL22 TMEM88 PTGER2 IFITM3 INTS15 SLC7A4 MYO19 IRS4 TAPT1 LPIN3 UPK3A SLC6A6 MAGEF1 CHST3 SNAI1 ADAM7 PLD1 LRCH4 KRT71 LYPD5 NAP1L2 SPINK13 ODF1 CADPS ADCY1 WT1 RIMS2 KIF13A PSKH2 GPATCH2 CCL19 ERP44 NFATC4 SMAD6 SPRN TBX21 YBX1 CD6 MED14 USP3 COL18A1 POLR2L GJA5 ABHD14B PCDHGA9 USP33 IGLON5 AADAC FCAR HTR5A B4GALNT3 NCR2 HRH3 TRAK1 POFUT2 RASSF1 RIMS3 EMX1 MAP4 PLEKHF2 CAPN13 MYL2 GJA10 MXD3 CDK20 TMEM74B TMEM107 ARHGEF9 KLK2 PPP1R2C CAMK4 TCL1A RPS6 SLC13A2 MYH13 ARNT LTB MRAP HOOK1 DDX18 RPL22 NPB KNL1 IKBKB LIME1 CDX1 CPXM1 DERL2 SH3GLB1 KANK2 PIEZO2 CKLF GSK3A SPAG11B ADAMTS20 GPR68 POLDIP3 GTSF1L THRB STAT3 ARID1B TRPM4 GNG13 CNIH3 USP34 XCR1 MTMR2 VPREB1 SLC34A1 IFT122 USP15 CABP1 GALC ATG16L1 TBC1D10C ATF5 ZNF563 CEP76 CYP4F12 ZNF771 CDYL PLA2G1B ORMDL1 AXL KRTAP10-11 KIF25 PRR4 GSG1 RECQL5 ARIH1 SH3BP1 PHF2 CCL1 SLC6A2 CEMP1 AGFG1 FXR2 ATL3 ASB10 SYNE3 MAPK8IP2 FBXO31 KLK7 KCNE1 IHO1 GLUL GSTM5 FOXO4

Column: 41419_2023_5788_MOESM3_ESM.txt--Unnamed_565
Caption: on five independent GBM expression datasets for all the human TFs [33] (Supplementary Table **S2**)  Supplementary Table S2
Genes (166): LYPD3 STAG2 NCKIPSD IL20 BRD7 ESRP2 GK2 UBE3D MYOZ1 KLRD1 TFR2 SYNE1 KANK3 AGRN MDM2 VGLL1 DLGAP2 PPP3CB MINK1 BRS3 CAMLG POLQ SNAP25 EFEMP2 USP20 PAXIP1 RNF43 SMTNL2 GAD2 BEST2 LIPG LUZP4 PRODH2 FAT2 KRT5 UTF1 WASF1 ITGA4 CBX2 OAZ3 GNAT2 DYNC1LI2 HK3 CD300LG TAX1BP3 MRPL22 LTA TLR6 FCGR2C UCP3 TULP4 SYNE4 P3H2 GKN1 ATP4A POLG OVOL1 BRD8 EFNA2 CD8A SEMA3F RDH12 SPDEF IL19 HCRTR1 SHBG VIPR1 PDE4C LDB3 ZCCHC13 CRYGC NOL6 PXN UBE2V2 SEC63 CATSPER3 TMEM165 ALDOB ATP6V1G2 MRPS31 KCNH6 NPFF XPNPEP2 DYNC2H1 INPP4A XDH FAM186B RIN1 NCR1 NOC3L GDF3 PTPN7 EPS8L1 NEK6 TAF2 KIF1C POT1 BHMT H2BC14 SYNGAP1 ZNF277 RASSF7 PHYHIP SLC7A4 PCSK6 AZU1 HPCA LIMK2 SQSTM1 AKAP13 PILRB MEIS3 RBMS2 GSTA1 ZC2HC1B TRPC7 C1orf105 HTR4 PTGES2 PPP1R1A YIPF2 TMUB1 TCF20 MED17 CHRM4 BCL2L1 CLDN4 KNG1 FLNB OSBP TNNC1 ITIH4 DUSP21 MUS81 CUL4A MYH8 STPG4 PCDHGA10 C20orf204 TUBA4B PROP1 ARHGAP32 CCP110 FTHL17 SEC62 C14orf180 VARS1 TULP1 LIPF PDHA2 OXCT2 H2AZ2 MASP2 ZSWIM9 USP22 RIMKLB USP48 KIAA0408 RPS25 AMN PTGS1 DEPDC1 EML2 VSX1 API5 PDC

Column: 41419_2023_5788_MOESM3_ESM.txt--Unnamed_566
Caption: on five independent GBM expression datasets for all the human TFs [33] (Supplementary Table **S2**)  Supplementary Table S2
Genes (172): HCRTR2 TSPAN8 MYOZ3 RAX SPRR4 PDCD1LG2 ADAM8 CHRNA10 DPYSL4 KCNG1 KRT7 HS3ST1 RAB24 IL4 CARMIL2 UBXN4 PRPF4 MAGEA10 TXNDC2 NCAPG2 WBP4 C9orf50 TBC1D5 GYPA PBLD FAM110B MORN1 NUP160 MYOF SLCO5A1 CAMK2B ITPRIP CDHR5 DUS2 PRMT2IP SNW1 PAX8 IL17A TYRO3 NAA11 HDGFL1 UCN3 RPS6KA6 ARVCF CLN3 C1GALT1C1 STRBP GTPBP1 TTYH1 BMP10 CBL ERVFRD-1 POLR2A SRRT XPNPEP2 MLN PLXDC2 RAB5A SLC4A1 PTGER3 BRD7 KRT20 MTREX DISP3 MTMR10 PIP4K2B LMX1A TESC TUBB6 CERK PSG1 RPL37 HFE TRAT1 CDH23 DNAJC6 CCKAR XPO4 SNORC MAPK8IP2 TAL2 CENPO CACNG5 ASB16 SLC6A2 GHRH ANKRD53 WDR25 SLC17A3 SPATA31E1 SMCHD1 GARNL3 KANSL2 FCER2 RASSF7 SPP2 PKDREJ GGTLC2 KCNJ14 CEMP1 CDKN1C PRSS58 ELAVL3 ROS1 TRIO EIF4G3 REEP2 PRLH OPRM1 TSPAN1 XDH DKKL1 MOB1A SNCG CCDC146 KRT25 MBD3L1 GALNT1 TNFRSF10B SCRT1 ST14 CNN3 ZBED2 KREMEN2 SMARCD3 NHERF4 USP13 TUBA8 CUL7 ZNF707 WDR55 SIGLEC6 ZNF625 TRPV6 OGG1 ABCA12 SPAM1 CYP2U1 TMBIM1 LSM7 KRT9 RBM22 RPS3 ACRV1 RASSF2 OR2F1 KRT5 ZFYVE9 RAB8A NUP153 SLC24A2 PHF20 SIGLEC7 MASP1 PARVB ADRB3 MED28 CXXC4 COLGALT1 MED27 SPRED2 ACTR8 PHF8 CPA4 CCL22 INTS2 CACNA2D2 VWA1 THAP3 RUNX1 EXOSC2 KRT36

Column: 41419_2023_5788_MOESM3_ESM.txt--Unnamed_567
Caption: on five independent GBM expression datasets for all the human TFs [33] (Supplementary Table **S2**)  Supplementary Table S2
Genes (167): CTIF ZNF335 FHOD1 MVK CLDN6 NAV2 ARR3 MSC NR1H4 SLC38A7 SPDEF GPR52 ZNF347 CASP4 SLIT3 TWF1 HACL2 SMTN MMP27 ZBTB35 PLN DNAAF5 MED30 SET MCPH1 TMCO4 SEMA4G HOXB7 HNRNPDL FBXL8 PGC MRC2 SERPINB12 SPRN MLN SLC17A9 HTR4 CRYGA KCNB2 CSHL1 PGLYRP4 MMP28 CLTCL1 GUCA1B CCDC71 VWA7 XPO5 TOMM20 KRT2 KRTAP10-11 H2BW2 GPR15LG GALNT2 TUBA4B TMCC2 PDE11A ZNF215 BAAT SEL1L IQCF5 TESPA1 RO60 SIT1 PAX1 RPS3A WNT2B ORC2 KRT12 BICC1 YIPF4 SPTB KCNC3 RNF186 SEC22B ADAM28 SLC27A2 MAP3K10 RAP2C MS4A5 CCL13 NOX3 SIN3B AP2B1 NR6A1 ATOSB MDFI ESYT1 CMA1 AVEN NUCB1 TSPAN32 NLRP1 KEL MCAM WWOX STYK1 MAML3 PCBP3 GLT8D1 CACHD1 EXOC3L2 HNF1B TRAM2 TNNT2 IHO1 TPM4 PCDH15 ACVRL1 AMBP CAV3 UBXN4 JAG1 SPNS1 TCAF1 TDP1 DYRK1A VPS13D MUC5AC ATF7 ZNF407 NDST4 SSX5 ATP6V1A CA7 CPA5 CPN2 HNMT POLR1E IGF1 SRD5A2 ADAM20 CHI3L1 SLC25A30 MAGEB3 FAM110D ZMAT4 GLRB GOSR1 ARHGAP31 NRF1 STAT4 CASQ1 TUBAL3 XKRX AP3B1 FCN2 FZD8 AMPD3 A1CF CYP2A6 SH2D3A YBX2 BLK IBA57 ILDR1 NUDT18 DLGAP2 OSGIN1 ZNF264 RAB18 GJB5 CCN5 MYH14 N4BP1 PHF10 INPP5F KCNS2

Column: 41419_2023_5788_MOESM3_ESM.txt--Unnamed_568
Caption: on five independent GBM expression datasets for all the human TFs [33] (Supplementary Table **S2**)  Supplementary Table S2
Genes (161): RNF213 GOLT1B JAK3 SDK2 AGAP2 CARD14 MED20 LILRA3 TRARG1 COL20A1 TRERF1 TRAPPC13 KRT20 MTHFD2 TPD52L1 WNT6 OR2H1 ASB4 RHOH SPTBN5 EDEM3 RAB3IL1 FBXW10B NXPE1 MAPK8IP3 MB IGBP1 DND1 PRKD2 TULP2 MASP2 KLK4 RSPH6A ZNF197 PDE4C PRELP FAM178B TMEM140 NCDN KLK5 PGLYRP4 MAP3K19 PKLR TAGLN2 KLK2 MATR3 GLIS1 FOXO4 TRIM17 ADAMTS9 KRT14 TUBA1A ARHGAP1 EDA AMZ1 ITGB1 MIA2 KISS1 DNHD1 FATE1 UBE2H SLC16A3 RGS14 CRYGA OLFML2B BARX2 BMP1 HCRTR1 NDOR1 NAALADL1 KCNJ5 ENDOD1 CPNE7 GOT1L1 SLURP1 FAIM2 RACK1 ZXDC ARHGEF9 DHX34 ALX1 TEK SLC25A21 TMPRSS6 PIDD1 RUSC2 PYGO1 SPINK6 RPL9 TSSK1B CDH10 LIME1 NECAB2 RAE1 SIRAL2 SLC28A1 ZNF324B CACNA1I SDHC ELMO1 ECT2 WNT1 ACTR6 SLCO2A1 TSSK2 CASP10 S1PR2 KRT9 EEF1A1 RHBG ATP2A3 ARSB ZNF142 PSRC1 SMPD3 RUNX1 ZNF143 RBL2 SLC25A30 SIGLEC6 CCT8L2 CABP2 VDR IRF4 NEUROD6 FANCE CTIF EED CYP3A43 NUP37 ZNRF4 ZNF775 MINPP1 ATP6V0E1 MAP2K7 FNBP4 GATA2 DKKL1 GUCA2B RARRES2 FGF16 MTMR4 SCARF1 PTBP1 SERPINA2 NFAT5 NDUFA2 IKZF5 RTEL1 ESPN MTMR3 PAX8 UFD1 SLC22A7 DDI1 WNT5B TFAP2B TBC1D14 CACNA1F SRD5A2 FANCI

Column: 41419_2023_5788_MOESM3_ESM.txt--Unnamed_569
Caption: on five independent GBM expression datasets for all the human TFs [33] (Supplementary Table **S2**)  Supplementary Table S2
Genes (162): ADCY10 TMPRSS2 KCNV1 KLC3 SLC14A2 COQ3 CRX VAMP8 LMNTD2 FNDC8 YY2 URI1 MUSK CLIC3 C1D DNAJC6 KPNA1 KCNH6 GGTLC2 STX1A POGK CD79A GBA3 INPP5J MIB1 POU3F1 SPACA1 RECQL5 LARGE1 RPL32 ADAMTSL3 ASB16 GZMB TCF3 PHF7 PTCH1 TRMT61A LAMA1 CSH1 METTL26 TSPYL1 NCR1 OPALIN LHX4 ZNF846 RACGAP1 TYR ELF1 SAP130 DLG5 SVOP INS MLX FA2H TPSG1 RASL11A MMP17 SLC25A21 ROR2 LCK SPRR2B FLII EXOC3L2 CDHR5 GOLGA1 SDF2L1 NAGLU DGKE ZP2 MGAT4A SPTAN1 HIC1 ZZZ3 PLIN4 DNMT3L MTAP IL4 EMG1 FABP7 RIPK4 DCPH1 GPHB5 PIGL NTAN1 BAIAP2L2 C22orf15 SOCS1 TMEM92 HIVEP3 KCNG4 GGA1 GPR65 FUT7 DLGAP1 AMN FANCF L1CAM RBM15 DHH NAB2 GRM4 PTPN7 MCOLN3 PRDM14 MAGEL2 FASTKD4 CEP41 SNAP91 PDE6A AGPAT3 RPAP1 KIAA0319 SIGLEC7 CDK5R1 ABCE1 SEC14L3 CBS H1-3 PDE3B TBXA2R SYP MAGEB2 PYHIN1 TFAP4 TUBB6 KRTAP10-11 NFIB PRRC2A ADAM18 TFAP2D KLHL13 AQP3 SRD5A2 COL6A2 TRIM25 KRT23 KANSL3 RTL10 EIF2AK3 MC2R CCDC121 ECM1 ACOX1 TEX13A SIRT5 CHP2 WNT10B TTC22 PRSS50 FAM174B HLA-DPA1 STXBP2 F10 CHRNA2 GPRC5B GRK2 CCT8L2 IKZF3 GLB1 LCN8 CDH15 CFAP74

Column: 41419_2023_5788_MOESM3_ESM.txt--Unnamed_570
Caption: on five independent GBM expression datasets for all the human TFs [33] (Supplementary Table **S2**)  Supplementary Table S2
Genes (168): ZNF236 LXN SGCB FIRRM CD6 PDHA2 MTCL3 WARS2 MTNR1B DELE1 ZBTB25 BZW1 HAGH TLCD3B AKT1S1 ZBTB7B TCF15 DNAJB12 PDE4C OCLN CDH8 SART3 TTC38 MAPK11 KDSR HNRNPUL1 SULT1B1 ABCC12 CHI3L1 CDC20B SLC6A4 RNASET2 SLC1A6 NSD3 PPP2R5B ACAN ATP10A GAL3ST2 PPIA IMPACT C5orf46 TCAP COL6A1 TMPRSS11D DNHD1 SH2D1A TLDC2 IL33R PCDH11X KRT32 TNNC2 DDC MESP2 SEMA4F TPM4 GUCA2A PIKFYVE RBP5 GOPC ATF5 NFAM1 TM4SF5 GRB7 SNAPC4 KCNH1 UPK3A TUB PDCD6 SLC75A1 JPH3 SPPL2A PTGER3 H1-4 LYPD4 LRRC14 MRPL9 MTARC1 TLR9 DHX29 C16orf78 CEACAM7 PKMYT1 CASP8AP2 RAP1GAP SLC22A8 FAM110B PHOX2B CD27 SYBU GK2 E2F4 UGT2A1 MDFI BBS10 TRHR MTMR7 ADO ZNF771 NAGA SDC2 SLC4A1 CYP2A13 PITX2 NR1I3 NRBP1 EIF2AK3 WNT5B USP49 ORM1 SNAP91 GKN1 CCDC28B KANK1 TRMT1L OR51B4 NCR2 GUCA2B WNT16 TLX2 SSR3 OPTN CUL9 TYR FIG4 FERMT2 FBXO42 GZMH MPZL1 MUC12 GBA2 C10orf67 ELAVL3 GTF2IRD1 ZER1 ATP8A1 TXNDC16 APOL1 RET LALBA F11 KLHL11 AMN TUBAL3 SYT5 A4GNT MTCL2 ARFIP1 SERPINH1 SULT2B1 INTS3 MYCN ELMO1 GPN1 OPN1SW SLC67A1 CD22 PRLH FAAP100 GAGE1 RECQL CXCL16 ZDHHC18 OR12D2 REC8 MAGEC1 CARD10 TFAP2B CLDN9

Column: 41419_2023_5788_MOESM3_ESM.txt--Unnamed_571
Caption: on five independent GBM expression datasets for all the human TFs [33] (Supplementary Table **S2**)  Supplementary Table S2
Genes (170): OPN4 CD74 OTUD7B CC2D2A PCDHA9 TUB TACR1 TAMALIN PDE1C MYH10 ABCB7 WNT8B TFF2 SLC28A1 FNBP1L GNG13 FZD9 TMPRSS4 GUCA2B RPAP3 ASCL3 PFKFB1 IAPP BCL2L14 WDR47 PDE3A TRAPPC14 PPM1K IL17C BSPRY CACNA1F SCN5A PNPLA5 TNRC6B TMEM185A TMEM190 LYPD1 VIL1 AIP BTN3A1 PKIA DCUN1D2 CAV3 KRT23 EXOC3L2 TIE1 PI15 SH2D4B TMED7 KRT17 UMOD LYPD4 ODAD2 OGFR GMFG APIP BMP8A USF1 LDLR OR1A1 YKT6 CFAP74 SLC2A10 TAS2R4 OR7A10 PRRC2B CD28 HOXB5 MPPED1 FGFR2 TPSAB1 PCTP NR2F6 ZNF473 RPS15A SLC23A1 CDC25C GPA33 DNAJC16 OR10H1 MYOC SNTG2 RASSF7 HBS1L ZBTB32 ADAMTS2 NCR2 RAI1 TFAP2C FETUB IKBKG TAOK2 MYORG MADCAM1 SIAH1 PTGES3 F12 KRT33B NALF1 CALML3 CDSN MECP2 GNG10 JAK3 SERINC3 NCR3 FN1 SMYD1 CNGB1 LMX1A KRT83 TSPAN4 MAGEB2 PHLDA1 PAPPA GHRHR PLD1 ARHGAP32 TCF7L2 CRLF2 SV2B CLDN18 GFRA4 CHRDL2 PPP4R4 PCDH15 C2CD2L ARMCX5 GJD3 TMEM176A ZC3H7B VIPR1 TRPM5 GRAP ARVCF HTR4 THAP3 POMC AASDHPPT NUFIP1 RBP5 MPL TMEM121 RNF133 SLC1A7 MATN1 SMTN NHERF4 KIF18B OXER1 ZNF248 DERL2 USP6NL FZD7 DYRK4 ATP9A HNRNPD TCTN3 MEP1A TNFSF10 RRN3 AJUBA PIWIL2 GNS WNT7A ZCCHC10 TNP2 MYBPC3 SLC66A1 ZNF71

Column: 41419_2023_5788_MOESM3_ESM.txt--Unnamed_572
Caption: on five independent GBM expression datasets for all the human TFs [33] (Supplementary Table **S2**)  Supplementary Table S2
Genes (170): SPART OGFOD2 DDX17 KLK4 TMC4 TRMT1 GLO1 UNC5A TRIM10 C10orf62 HNRNPL MRC2 CRYGA KANK1 AMBN GLYR1 CPNE6 PRKCB PIP CAPN6 LSM10 MUC3A USHBP1 SBF1 TRIM61 PPP2R5B ZNF280D TOMM70 GNPTAB NUP205 TNMD CEBPD HDAC7 ATG16L1 CCDC82 CCDC17 SPATA32 BAHCC1 BTN3A2 AJAP1 PAX5 FNDC8 REV3L TAF11 SV2A SRPK1 KRT31 CYLC1 CD22 PTGER3 MRPL52 BAAT ADAMTS13 IL5RA WASF3 PDZD7 EPS8L1 SNX6 SIRT6 CHAT WT1 ACYP1 NTF3 TBX1 ADAD2 PKLR NLRP12 ACTR1A GPBP1 CD79A PRM1 PDE6A TLE6 MICAL1 FBP1 TRPM5 NIPAL2 TP73 UNC93A TUBGCP4 MYH14 POLR1C MMAA FHOD3 KRT35 FXYD3 SEC11C H2AX AMELX ACOT11 DUSP9 ABCA2 SLC22A11 FMNL1 PAK4 GOLT1A PRDX4 NR1I2 TAAR5 REEP4 HRG GABRR2 CDC20B SNX4 ZNF624 ICAM5 KCNE2 LEF1 AKAP7 TSPYL1 IL10RB NDRG4 GDF5 EGF TACR2 DNHD1 TRPV1 CYP1B1 COL10A1 MAML3 APAF1 HLA-DOA NDST3 CRYBB1 NECAB3 DNMT3L TMEM225 MC1R SLC7A1 TRPC6 SEC22A ELOVL1 HSPD1 UBAP1 HIPK1 PAPPA2 TAL1 TUBB1 KCNH1 SMPDL3B CLCA2 USH1C IQCF3 OPRL1 TNFRSF10D LAMB3 VCX2 SDC2 ROS1 ANKFY1 MMP15 IL1RAPL2 RBM8A MCCC2 LGI2 SNORC UTP14C SLC30A5 SLC6A5 PTAFR OR2H2 ZNF221 CSAD CEP76 RBM7 SPAG6 NFKB2 SYT15 F10 IQCC

Column: 41419_2023_5788_MOESM3_ESM.txt--Unnamed_573
Caption: on five independent GBM expression datasets for all the human TFs [33] (Supplementary Table **S2**)  Supplementary Table S2
Genes (161): ENOSF1 TEX55 FGF6 WFDC9 THAP3 NCR3 OSTF1 RPL5 CDKN2A ZBTB32 NXT2 MIS18A GJB3 TMPRSS4 KCNC2 CYP2D6 EXO5 CLDN9 ZNF512B TFDP3 MC3R KRT24 RELA MRAP RECQL5 SOAT1 SLC1A7 TAOK3 PLAAT2 TACSTD2 ARID1A TM9SF4 FAXDC2 TNNC2 SLC38A12 NPFFR1 WDR59 EXOSC1 WDTC1 ETFA PLEKHA3 SLC11A1 PTPRU TRIM10 ADGRB1 SIRT7 DDX54 TNFRSF10C RUNX2 FUCA1 CELF3 KRT36 SRGAP3 ACVR1B ST8SIA2 THAP12 MYBPH ANXA13 NGF KASH5 IHO1 VEGFC CA1 MPL KRT84 ZNF248 FAM135A TSTD2 LMX1A EPB41L3 JRK CCDC7 POU3F4 AIRIM HTR4 CACNA1D ADAMTS7 ADAMTSL3 LEP SLC22A13 WNT7B FKBP6 AGPS ITPKA CORT MAGIX INA POLR2L APOBEC3C PLA2G1B TRMT61B USHBP1 AGER AGTR2 STKLD1 BMP10 RNF43 PDE4A UQCRB KRT31 DNAAF6 RAC2 ESRRB KCNJ4 CYTIP GAPVD1 SLC25A37 LCN2 NPTN MPO SIX5 ZBTB45 PDE2A CLCN4 HAAO RNF41 CWF19L1 BMP7 RPL6 NUAK1 PIGR CRABP1 SGSM2 SPATA16 ZNF771 RAN CDCP1 TFPI2 ZFYVE9 MIER2 ANTXR1 PRKCE PGC WBP4 S100A14 FZD9 SEMA6C GFRA4 OBP2B RPL4 RTBDN TSNARE1 NRP1 NENF UPK1A CDH8 ARID5A PCIF1 SMYD1 CNOT11 IGHMBP2 TM4SF1 DCSTAMP TM4SF5 LENG9 CCT7 RPE65 PIGY PWWP2B SART3 SEMA7A

Column: 41419_2023_5788_MOESM3_ESM.txt--Unnamed_574
Caption: on five independent GBM expression datasets for all the human TFs [33] (Supplementary Table **S2**)  Supplementary Table S2
Genes (162): RUNX1T1 ANKUB1 LIMS1 CLIP3 SARDH GRM4 SLC22A7 DPEP3 DNAJC9 HAO2 THAP2 LETM1 EXTL1 PGR PDZK1IP1 TAP2 SNRPB2 ZNF614 MORC4 SGSM2 ANGPTL3 SIRPG POMK NOTCH3 CIB4 DMBT1 MYL1 NACC2 AKAP6 KATNB1 STAM2 LENEP KHDRBS1 MAS1 SFSWAP SNAP91 CASKIN2 PML DSCAML1 SLC35C1 GAL3ST1 RFX7 RECQL5 TENT5D FUT3 NEU3 AGFG2 RUNX1 POLR3C RPS15 AKAP7 CXCL13 SLC14A1 SMIM3 MC5R COQ8B ADAM19 RBM12B SMCP CRH ADRA1D ODR4 ARID4B LILRA5 RAP1A ABCG4 TNFRSF10B SLC26A3 TMEM40 ZBTB32 CCNA2 TBX18 SOX15 CCDC13 SMR3B NELFE DAG1 PTPRC CYP2B6 LDLR UVRAG CYP4B1 VGLL1 PLA2G2D ELAVL3 SLC25A42 TSSK6 AVPR1A TRAPPC9 UPB1 PTPRO DIP2B LTK KRT23 IVD CAPN12 BEX1 KBTBD11 ZBTB7B CXCR3 IDS UPK1B GSAP ACOT9 TNP2 NTN1 ASCL3 ZMYND8 KRT33A ZNF335 TULP2 HCRTR1 CACNB1 ZCCHC8 GPRC5D COPS9 TM2D3 TNNT2 EPS8L1 TAL1 FBXO28 CCT2 HCRT C2 IL17B HPS1 ARNT GZMM GJD2 PRB1 HOXD1 ME2 DLG3 VWF HTR1D MMP11 MORN1 ADM2 KAZALD1 IL17RC EMILIN3 CTAG2 KLK8 HSPA12A DCTD MUC16 GADD45B NRXN1 CHRNA9 KIAA0586 LIME1 SIX5 MPND SPTBN4 HPCAL4 USP12 WNT11 SERP1 RANBP10 KRT37 SMDT1 TRIM10
